Paper: PMC5701298
Source: Rummagene, which extracts columns of genes from supplementary tables. Genes are given as human symbols even where the study used another organism, and not in the table's order.

Column: 12885_2017_3777_MOESM1_ESM.docx-5-Gene_name
Caption: before surgery. The clinicopathological characteristics of the two patients are listed in Additional file **1**  Figs. S1-S5 and Tables S1-S6. (DOCX 1794 kb)
Genes (134): PAPPA2 ZNF493 SMPD4 CCDC170 FBLN5 SLC7A13 HOMER2 CACNG6 EEF1D C1QTNF4 SCN11A RASGRP2 SUSD1 MMP16 VILL AHNAK LPL MYO16 LRRC8A BMP7 RNF40 VASN MAGEC3 AEBP1 ARSG PARP15 ZNF559-ZNF177 KDM3B BEND5 DNAH12 NUBP1 NPR1 C1S GALNT17 NEDD4 IK ZNF221 OR8K3 ALS2 PCDH15 SV2A MYO15A MGA SPATA16 CUL9 ZMYM6 GPR139 LTBP3 PTPRS ZNF764 RABL6 PCDHB15 SEC63 GRIP2 RABGGTA TG NAALAD2 PPP4R4 RIMKLB BMP5 ATM EP300 TRIM71 TKT ACSBG2 LRRC71 PTGR3 SOX5 MROH7 PTEN ADGB DCDC1 UGCG SPMIP7 RAB3GAP2 CLEC2B GBA3 PIK3IP1 EEF1A2 C8orf34 KLRC2 CROCC MACF1 PLXNB3 SYNE1 MAPK8IP2 ACSL3 ACTC1 LRRC18 ZNF646 GRIN3A LOXHD1 OR51E1 ADAMTS16 FJX1 ZNF878 ZMYM4 MICAL1 PTPN22 B3GAT1 DLG2 DPYSL5 GPR137 GPR158 LRRC15 COL6A3 TMPRSS11A KLHL32 CELSR3 KBTBD4 RAB18 PIPOX ACSS3 ABCG2 SOX11 GABRA1 PTPRU PCDHB6 PLEK TRDN DDHD1 TTN DES TRMT5 SLC26A9 CDH12 EN1 ZNF679 GNAS C9 DPYSL2 TENM4 CADM2 LRGUK

Column: 12885_2017_3777_MOESM1_ESM.docx-6-Gene_name
Caption: before surgery. The clinicopathological characteristics of the two patients are listed in Additional file **1**  Figs. S1-S5 and Tables S1-S6. (DOCX 1794 kb)
Genes (116): PLXNA4 NOD2 FZD9 CHL1 VAV3 JUP EML2 NRAP FAM50B PDE1C TNS2 ZNF235 TMEM52B GPR35 ZNF334 LINGO2 KCNQ2 ADAM30 TP53 FAT4 PLCXD2 DSCAML1 CPS1 OR8G5 FZD8 HSPG2 EFHB APOBEC3H NINL GPR37 ZNF300 ADAM28 MTA2 MAP3K19 DCAF12L1 SYNRG MUCL3 C19orf44 MAG HIVEP1 MOGS PODXL CNOT1 TSHZ2 ZPBP GAD2 FSTL5 PSPC1 CCDC186 PRKCG DCAF8L1 UNC80 ERBB2 C6 IGSF9B NRG1 DLGAP2 ADAMTS8 COL6A6 POM121L12 TXNDC5 ALOX5 ZNF12 YPEL5 U2AF1 SAMD9L USP4 CYP2S1 VDR ASB10 RNF213 ING1 PDE11A CELA2B MARF1 BIVM-ERCC5 AGO1 B4GALT3 CCDC169-SOHLH2 KRT10 ZFHX4 DNAH8 UNC5D PPARA A2ML1 NPR2 PLCH1 SHC1 CHRM2 ANKRD31 TTN PAPPA PKDREJ RRBP1 PATJ OR4C15 HAUS7 SLC11A2 SALL1 ZNF331 DSPP PXDNL CRAMP1 NUP98 TAS2R16 ITPR1 OR4C3 FAM171B PALB2 ADGRL3 APC LUZP2 RIMS2 SYNE1 HLA-DQA1 ZNF512B
